Paper: PMC11853083
Gene lists read by software from the paper's tables and supplementary files (Rummagene). Names were converted to human gene symbols, whatever the organism studied; row order is not kept.

Column: biomedicines-13-00374.nxml-Table_6-Unnamed_0; biomedicines-13-00374.nxml-Table_7-Cytokines; biomedicines-13-00374.nxml-Table_9-Unnamed_0
Genes (5): IL10, IL17A, IL4, IL6, VEGFA
